Paper: PMC9482719
Source: Rummagene, which extracts columns of genes from supplementary tables. Genes are given as human symbols even where the study used another organism, and not in the table's order.

Column: main.nxml--Unnamed_0
Caption: method with DEMATEL. The results of DEMATEL with rough-fuzzy logic show in Table 10, **Table 11**  The sums of impact among influencing indicators by DEMATELC1C2C3C4C5C6C7C8C9C10C11C12C13C14
Genes (9): C2, C3, C9, C5, SUPT20H, C6, C4A, C12orf57, C7
